Paper: PMC9068285
Source: Rummagene, which extracts columns of genes from supplementary tables. Genes are given as human symbols even where the study used another organism, and not in the table's order.

Column: 1106353.f1.docx-4-Targets
Caption: Table S1: sample information of four closely related Citrus CMMs. Table S2: the content of nine flavonoids in the four closely related Citrus CMMs samples (mg/g, n = 3), and “–”, signal below LOD. Table S3: all the targets corresponding to four chemotaxonomic markers. Figure S1: outlier identified by PCA score from AFI (a), AF (b), CRPV (c), and CRP (d), respectively. Red circles indicate abnormal samples. Figure S2: a permutations test (n = 200) performed to give [R2 = (0.0, 0.0107), Q2 = (0.0, −0.202)] for AFI (a), [R2 = (0.0, 0.0153), Q2 = (0.0, −0.196)] for AF (b), [R2 = (0.0, 0.000873), Q2 = (0.0, −0.218)] for CRPV (c), and [R2 = (0.0, 0.0089), Q2 = (0.0, −0.21)] for CRP (d) in the OPLS-DA  Click here for additional data file
Genes (41): CA1 BTK ABCG2 ARG1 AKR1B1 ALB AVPR2 AXL AMY2A CA13 ABCC1 AGTR1 ALDH2 ACE ADCY1 ACHE AURKB AKT3 AKR1A1 CA12 ALK CA2 APEX1 AKT1 ADAM17 ADORA2A ALOX12 ALOX5 APP ADK ALOX15 AGTR2 CA14 ADORA2B ADORA3 AKR1C3 ADRA1A AKR1C4 BACE1 ADORA1 ABCB1

Column: 1106353.f1.docx-4-Targets_1
Genes (42): DRD4 FOLH1 CHIA GSK3B CYP1B1 CES2 ECE1 GAPDH ESR2 CSF1R FUT6 GPR35 GLO1 CSNK2A1 EGFR EPHX2 EDNRA DAPK1 FN1 ESR1 GNRHR F3 GAA CXCR1 HCAR2 EIF4A1 FKBP1A EPHB4 F9 CES1 F2 DHFR F7 FLT4 GRM2 CDK2 GBA2 FHIT CYP19A1 HLCS CHEK1 FLT3

Column: 1106353.f1.docx-4-Targets_2
Genes (41): MKNK2 NEK2 KLK1 MAP2K1 MPG MMP7 MAPK10 MCL1 NEU3 MMP9 MCHR1 NADK MMP8 MAOB MMP14 MAPK8 MET NOX4 KLK2 KIT MAPK9 NOS2 MAOA MGMT LGALS1 MAP3K14 MTOR LGALS4 LGALS8 MMP2 LARS1 MME MMP13 MMP3 MAG NEK6 MLNR MYLK MMP12 MMP1 NEU4

Column: 1106353.f1.docx-4-Targets_3
Genes (41): PNP PTPN2 S1PR3 SRD5A1 POLB SLC28A3 TDP1 PRSS1 RARS1 TARS1 PTK2 SRC PTPA PTGS1 TRPV1 PRKD2 PTGS2 TACR2 PTPRS ROCK2 SHBG SYK PKN1 RXRA PRKACA TERT PYGL SLC2A1 SLC5A1 TAS2R31 SLC5A2 PTPN1 PLK1 TOP2A PLAU PPARG PLG SLC29A1 PLA2G1B SLC28A2 S1PR1

Column: 1106353.f1.docx-5-Targets
Genes (14): CA7 CA9 CASP1 CASP6 CAMK2B CA4 CASP3 CASP2 CASP7 CASP8 CA5B CA5A CA3 CA6

Column: 1106353.f1.docx-5-Targets_1
Genes (14): HRAS IGF1R IRAK4 HRH3 INSR IMPDH1 HTR2B HTR2C HSD17B2 KDM3A HSD17B1 IGFBP3 KDM4C KDM4D

Column: 1106353.f1.docx-5-Targets_2
Genes (13): OPRK1 P2RY12 PDGFRB PFKFB3 NUAK1 PIK3CA P2RX3 PARP1 ODC1 PGF OPRM1 OPRD1 PDE5A

Column: 1106353.f1.docx-5-Targets_3
Genes (13): PIK3CG XDH VARS1 VEGFA KDM5B KDR TYMS TYR CBR1 CDK1 PIM1 UGCG PIK3CB
